Paper: PMC10831182
Source: Rummagene, which extracts columns of genes from supplementary tables. Genes are given as human symbols even where the study used another organism, and not in the table's order.

Column: mmc5.xlsx-Sheet1-Unnamed_1
Genes (15): NFKBID, NR4A2, CD55, AHNAK, ELL2, APEX1, CDKN1A, LMNA, DDX21, SERBP1, EGR3, NPM1, NME2, KDM6B, NR4A3

Column: mmc5.xlsx-Sheet1-Unnamed_2
Genes (16): IRF8, SYNE2, LMO2, MARCKSL1, CPNE3, EBF1, TCF3, MYC, DOCK8, RGS13, SPIB, BACH2, IRF4, MEF2C, CCDC88A, BCL6

Column: mmc5.xlsx-Sheet1-Unnamed_3
Genes (18): CD1D, CXCR4, CCR6, CD79B, PTGDS, RBP5, BCL6, LAT, SKAP1, CCR7, SELL, CETP, EIF1AY, CCL21, LAMP3, CCL19, CD86, CXCL13

Column: mmc5.xlsx-Sheet1-Unnamed_4
Genes (9): IL6, CD69, JUN, CD83, DUSP2, IER2, CCR7, GPR183, NR4A2

Column: mmc5.xlsx-Sheet1-Unnamed_5
Genes (13): MEF2C, SPIB, POU2AF1, TCF3, MYC, BACH2, EBF1, BCL6, IRF4, MEF2B, MCL1, IRF8, DOCK8

Column: mmc5.xlsx-Sheet1-Unnamed_6
Genes (9): HLA-DRA, HLA-DPA1, CIITA, HLA-DRB1, HLA-DQB1, HLA-DQA1, HLA-DMA, HLA-DPB1, HLA-DMB

Column: mmc5.xlsx-Sheet1-Unnamed_7
Genes (14): FCRL4, CDKN3, MYC, RUNX2, FCER1A, TLR9, SORL1, CCNA2, STAT5B, ENPP1, CLCN5, SOX5, AICDA, STAT5A

Column: mmc5.xlsx-Sheet2-Table_S4b_Mutational_pathways_used_in_this_study
Genes (527): E2F1, TEAD3, RAF1, UBE2V2, DVL2, CCND3, REV1, ITCH, RFC4, TOP3A, BRCA2, ALK, FANCC, MSH3, HES2, CTBP1, CSNK1E, FGFR3, FZD5, RAD9A, LIMD1, WNT4, ACVR1B, RPA2, TOP3B, DDB1, MAP2K2, POLM, PLXNB1, ERBB2, GRB2, MET, GSK3B, AEN, MTOR, UNG, PDGFRA, RPS6KB1, PPP4C, NTHL1, PTPN14, POLE3, MYC, EXO1, ATR, XRCC5, RAD52, MRAS, RAD54B, PSEN2, FZD1, ATM, EP300, LIG3, ICMT, RASGRP4, XRCC4, POLD3, RFC5, TDP1, NRAS, HES5, YAP1, POLI, RASGRP1, CDK4, FZD8, RPA3, FRAT1, GEN1, PPP2R1A, TAOK3, PPP4R3A, TIMELESS, FHL1, SHC2, CBLC, XPC, POLD2, WNT10B, FANCI, RASA2, CDKN2C, APLF, POLR2J2, WWC1, RAD9B, HEYL, UBE2T, FANCA, INPP4B, DKK2, NOTCH2, JAG2, POLR2D, CENPX, EIF4EBP1, LRP6, PSEN1, RAD50, RASA3, SPRED3, MAML2, CDKN1A, HIPK2, FAT3, CBL, WNT7A, WNT9A, WNT7B, MXD4, MLX, RCE1, PER1, ERCC3, MYCN, PTPN11, SOS2, RAD51, RET, RAD54L2, AJUBA, DLL3, ADAM17, FGFR1, MLH3, INSR, HES3, CTNNB1, PARP4, FAAP24, SMUG1, CUL5, ARAF, LIG4, HRAS, PDGFRB, LRP5, WIF1, TDG, RDM1, FZD9, SKP1, MFAP2, MNT, TLE4, CDKN2A, IRS1, RASAL3, TAOK1, TEAD4, RAPGEF2, MOB1B, DTX4, RAD51D, KSR2, LGR4, MFAP5, AXIN1, DKK1, KEAP1, RASAL1, HUS1, PDK1, DDB2, WNT3A, PIK3CA, LLGL1, HMGB1, PIK3CB, GTF2H1, NTRK3, CREBBP, CCNO, TEAD1, MUS81, WNT8A, SLX1A, CENPS, RAC1, RAD54L, MUTYH, DLK1, DMC1, TCF7, FAN1, TIPIN, WNT10A, POLR2C, NOTCH1, POLR2K, FAAP100, PEDS1, SAP30, E2F3, CCND2, HFM1, MPG, POLR2A, PPP4R3B, IRS2, DVL1, JAK2, CRB2, POLK, RECQL4, FZD7, UBE2V1, XRCC3, SPRED2, NEIL3, DLL1, MGA, TCF7L2, PNKP, MSH6, JAG1, CHEK1, LFNG, RHEB, SFRP1, FEN1, MLXIPL, PEA15, POLE2, SFRP5, PARP2, ACVR2A, CCNH, REV3L, AKT2, RMI2, MDM4, LZTR1, UBE2N, APH1B, MRE11, ROS1, PTEN, ERCC1, TSC1, CDK2, DCLRE1C, MXD3, DLL4, EME1, RASGRF1, RFC3, RPS6KA3, AKT1, FANCF, RAD51C, CDKN1B, NTRK2, KIT, FZD10, NEIL1, PIK3R2, NCOR1, SHC1, RASGRF2, PMS2, APEX1, MOB1A, CDK7, AMER1, DKK4, NF1, TLE2, MAML1, CSNK1D, RECQL5, NFE2L2, MSH2, MAX, RECQL, NDP, FZD6, FANCG, DCHS2, CRB1, ERF, POLE4, SNW1, CCND1, NCOR2, PALB2, DTX1, XRCC1, PMS1, SPRED1, ATRIP, RAD23B, RAD18, CUL1, INSRR, MAPK3, SPEN, TGFBR2, RAD23A, STK4, KSR1, PPP4R4, ABL1, RMI1, NRARP, HMCN1, FBXW7, NUMB, POLR2E, MBD4, TCF7L1, WNT9B, PRKDC, MAP2K1, STK11, WNT5B, TGFBR1, DEPTOR, POLR2J, APH1A, CHD8, MFNG, WNT5A, CRB3, HDAC1, XPA, SLX4, POLR2I, SCRIB, ERCC8, SOS1, TAOK2, LGR5, NOTCH3, CDKN2B, ERCC4, SMAD3, DTX2, BLM, HEY2, XRCC6, RB1, POLR2B, RBPJL, SFRP4, RASGRP2, MMS19, TELO2, WNT6, DKK3, FNTB, HES4, AKT3, MSH4, PIK3R3, MLH1, CHD4, SHOC2, FRAT2, WNT2, MYCL, WDR48, KRAS, MNAT1, RAD1, FANCE, ERBB3, FAT4, SOST, POLH, LLGL2, USP1, MAPK1, HES1, ERCC2, MLXIP, RASGRP3, RPA1, RIT1, NPRL2, CUL3, LATS2, CUL4A, STK3, ADAM10, ELOA2, EGFR, SFRP2, FLT3, POLD1, RPS6, DVL3, CTBP2, TP53, FANCD2, PARP3, ELOC, SHC4, NPRL3, RPTOR, TLE3, NF2, DTX3, TSC2, RBX1, PIN1, FANCL, DAB2IP, KDM5A, RASA1, HLTF, NOTCH4, TLE1, ARHGAP35, BRCA1, CNTN6, WTIP, APC, SEM1, RAD17, ERBB4, HUS1B, HEY1, THBS2, MXI1, HDAC2, PPP4R1, MSH5, PPP4R2, FZD2, POLB, CCN3, ERCC6, MXD1, CCNE1, FAT1, POLR2G, DNTT, FGFR4, CNTN1, POLL, RFC2, LIG1, DCHS1, NEIL2, WWTR1, NHEJ1, ZNRF3, BRIP1, PARP1, NTRK1, SPO11, POLR2L, SMAD4, FZD4, POLN, MAPKAP1, AKT1S1, DEPDC5, ERRFI1, BRAF, GTF2H4, PIK3R1, NUMBL, RFC1, PER3, MDM2, BIVM-ERCC5, RNF43, EGFL7, MAML3, RAD51B, SMAD2, WNT11, FANCM, FZD3, RASAL2, IGF1R, ELOA, XRCC2, CIRSR, PSENEN, APTX, POLR2H, PCNA, DTX3L, FNTA, PER2, PPP1CA, CBLB, WNT16, FAT2, GTF2H5, MLST8, RFNG, ARRDC1, CDK6, UBE2B, FGFR2, LATS1, WNT8B, RSPO1, EME2, OGG1, POLR2F, NCSTN, AXIN2, POLE, WNT1, PEBP1, CHEK2, NBN, SAV1, GTF2H3, RICTOR, RAPGEF1, DNER, ELOB, PORCN, SHC3, POLD4, WRN, RBPJ, KAT2B, TEAD2, LEF1

Column: mmc7.xlsx-Sheet1-Table_S6_Differentially_expressed_genes_for_B_cells_in_responders_and_non-responders
Genes (466): JMY, LPP, LAT2, FCRL5, TNFAIP3, FOSL2, FKBP1A, LDLRAD4, SMIM14, PRDM2, CXCL13, VIM, HMCES, IL4R, AHNAK, CYRIA, PLIN2, MAF, SERPINA9, DUSP22, CHD1, GCSAM, CCDC69, STK17A, ALOX5AP, MT1X, ATP2B4, ISG20, BASP1, DTX1, ARHGEF18, PIM3, GNL3, SLC44A2, B2M, RAP1A, FOS, IRF2BPL, INTS6, BCAS4, HS2ST1, EIF4A3, CKS2, SEL1L3, WDR74, CIITA, DDX3Y, CD3D, HLA-DMB, RILPL2, IFITM2, MAP3K1, AREG, S100A6, TPI1, PRDX6, CDC42SE2, NFKBIZ, CD37, DNMT1, YBX3, OPTN, SPI1, SYVN1, CASP8, TANK, TCL1A, OTUD1, RNGTT, H4C3, HSPA6, COA1, FAS, KLF2, DNAJB1, CIRBP, DUSP4, CLDND1, SMDT1, C6orf62, PFKFB3, HMGN1, SPOCK2, GPR18, SOD2, FLOT2, TSC22D2, RHOG, CBX5, CREM, HSPB1, RORA, STX7, CHORDC1, GNLY, SRGN, HSPA1B, CD180, CDC42EP3, TBC1D1, ADAM19, BCL2A1, CD63, ITGB1, CTSH, PARVG, NAMPT, SELENOW, FOSB, TNFRSF1B, HOPX, DYNLL1, HSP90B1, CCDC88A, TRAK1, NIBAN1, CFLAR, CTSC, RARA, SESN1, STK40, CUL4B, IRAG2, TGIF2, GGA2, JCHAIN, MYBL1, RASGRP2, PARP1, CENPM, RALGPS2, SEC62, CAPG, SIDT1, SEC14L1, DCAF12, HNRNPD, IRF8, PRDM1, HDGF, CORO1A, ZC3H12A, HIPK2, CD38, TXNIP, TSPAN3, SERPINB9, CALM1, CR1, HLA-B, SSBP2, LEPROTL1, SERF2, VASP, FLNA, LBR, FNBP1, PEG10, CCNL1, MED13L, CHD3, GZMB, CD44, P2RY10, TPM4, GSTP1, CD19, UBTF, LAPTM5, SYPL1, RERE, RFC1, PRKCB, CD8A, DEF8, GLO1, PTPN1, ITPKB, DEDD2, KMT2E, BTN3A2, EIF2AK2, NOP56, SYK, ZNF318, TAGLN2, POU2AF1, DENND4A, CD2, MAP4, UBE2J1, NKG7, ZNF107, CD99, SGK1, WASHC4, ARL5B, DCK, ARPC4, TTN, KLF10, ATP5MG, HSPE1, PBXIP1, CNOT6L, CCL5, ATP5IF1, PIK3R5, C1GALT1, HSP90AB1, GSPT1, NFKB2, CACYBP, TNF, ATP1B3, HSPA8, NDUFS5, SKIL, SMARCA4, SUSD3, VPREB3, BLK, BCL3, TPD52, ATP2A3, LDHA, MPEG1, PEA15, ADGRE5, UBE2Z, BRI3BP, MAP4K2, UCP2, SOCS3, IER2, PARP9, FAU, CST7, RGS13, P2RY8, FMNL1, STAT3, HLA-DQB1, CD22, ACADVL, SUB1, BCL7A, P2RX5, ELL2, AFF3, CCND2, MARCKS, SYNE2, GOLGB1, SC5D, IER5, NUGGC, MYC, IL10RA, NDE1, EML4, FURIN, IL2RG, SLC30A1, HMGN2, HMGA1, NUFIP2, APLP2, LMO2, IFNGR1, LGALS1, SLC7A5, CD81, TOB2, IL16, TCEA1, NABP1, DDX21, EAF2, ERP44, LY86, BTG1, LOC728743, BPNT1, ID3, SLC38A2, STAT1, SCAF8, CCDC50, ZDHHC14, ANXA2, ZBTB7A, NFKB1, RBM38, EMP3, MARCKSL1, SORL1, SLFN11, S100A4, TMED8, RACK1, EGR1, NCOR2, TCF7, CYLD, BCL2, LITAF, DDIT4, WSB1, TSPAN13, NIBAN3, SOCS4, ANKRD12, BLOC1S6, QRSL1, PDE4D, LAMTOR5, FCER2, TUBB, LMNA, ORAI1, KLHL6, FKBP5, ZBTB16, BIN1, NFE2L2, GPBP1, GNAI3, HMGB2, GPR15, CD79A, PLAAT4, SNX22, DUSP1, IL7R, HSPH1, EFHD2, SKAP2, TMEM131L, GBP4, FAM177B, IQGAP1, GYPC, ID2, HEXIM1, GPR160, CSK, GALNT1, STIP1, LPIN1, UBL3, ETV6, ARL6IP5, IL32, ATP2B1, DNAJA1, RRAS2, IRF4, TKT, TRAF3, ABLIM1, GNG2, HSPA1A, ZCCHC7, VAV3, RUNX3, BACH2, PARP14, PRPSAP2, ZNF267, PTK2B, CCR7, IRF2BP2, TNFSF8, CD96, ANXA6, NFKBID, SCIMP, ITPR1, METRNL, KDM6B, DBNL, NFKBIA, HSPD1, HLA-DOB, CD72, CDC42, RGCC, RBPJ, SAMSN1, EGR3, TAPT1, XAF1, GZMA, GNG7, RASL11A, RFTN1, PRDX3, BCL6, S100A11, SIPA1, NBEAL1, MAVS, ARRDC3, CD7, RCSD1, SLC15A4, MBP, DNAJB6, VNN2, CD79B, HACD2, NR4A3, DUSP2, PIKFYVE, CAPN2, CD55, PIM2, CAMK2D, NEIL1, CPNE3, MCL1, HLA-DMA, LIMD2, THEMIS2, PRKDC, PTGER4, ETF1, SKI, MAP4K4, HSP90AA1, RAB31, CDKN1A, SYNE1, TMC6, RNASE6, PSME2, ARHGEF7, LTB, RAB27A, BHLHE40, GBP2, PLEKHF2, IRF1, SUGCT, PPP1R15A, STMN1, FCRL1, IVNS1ABP, FBRSL1, CD3E, STAG3, TFRC, ZFP36L2, PTGES3, ARID5B, DDX3X, AICDA, FADS3, TOB1, TNFRSF13C, CD24, TMSB4X, REL, AP1B1, HIVEP1

Column: mmc9.xlsx-Sheet1-Table_S8_Differentially_expressed_genes_for_GCB_cells_in_responders_and_non-responders
Genes (947): BCL2L11, ZNF24, ATXN10, NSF, MIF4GD, MIEF1, GMNN, LYRM2, PITPNA, POU2F1, PPP6R1, MED12L, KANK2, PKHD1L1, ZFP36, AZIN1, HMCES, CD2, PARP8, ZNF800, NLRC5, TAGLN2, TMC6, LY86, CNN2, MED13L, BCCIP, ARL6IP6, UBE2C, SCAF8, TTC14, ATP2A2, NIBAN3, CCND2, FRYL, MFNG, CELF1, TXNDC15, PSIP1, EIF2AK2, NUDCD2, RGCC, IMP4, DIS3, GPX4, HNRNPUL2, PRPS2, ZNF609, HSPA1A, SMARCA4, SLC2A3, VCP, PIH1D1, ZNF787, MEF2D, NRIP1, JPT1, RBBP7, IER5, CIZ1, TAB2, GINS2, IL10RA, RAB11FIP4, OSBPL11, BTK, EAF2, UBE2M, FOXP4, SYNCRIP, TFRC, RCL1, RMND5B, SCIMP, MAU2, KYNU, SPG11, SIRT7, RNASET2, CTSZ, RRM1, NFKBIZ, MED29, ANKRD36C, PIP4P1, PPP1R18, RLIM, HMGB1, TMEM126B, SLC7A1, MAN1A1, SOD1, CCSER2, EGR1, ARL4C, OTUD1, CHAF1A, ZNF737, NDUFA6, TBC1D4, VEZT, STAT6, RACK1, GZMA, TIMM10, CELF2, EIF3D, SERTAD2, UBE2L6, RPA1, EZH2, OARD1, GNG7, EFCAB14, MIS18A, RPA3, PRKACB, LAMP2, DOCK11, APLP2, WWC3, FCRL5, THEM4, LIMS1, CHD8, USP8, UCP2, SMARCC1, CNOT8, ASB13, VPS72, RAE1, CAPN7, BLCAP, GNL3, KCTD9, HYCC1, SPTLC1, MOB3A, CD37, SEC23IP, HSPD1, CD83, H2AZ1, CCL5, DENND1B, USP6NL, TNIP1, CD180, ARRDC1, DDX46, LAT2, SGPP1, DUSP4, HLA-DQA1, SLC20A1, TOMM70, BORCS7, TASOR, RAD17, CYB5R3, KPNA3, SNX19, MX2, MLXIP, IRF8, FADS3, PEG10, APTX, BCL7B, RBPJ, LHFPL2, EHMT1, ECHDC1, STK39, CRTAP, C6orf62, FNBP4, LRIF1, NANS, RNF114, NKG7, SKAP2, ADGRG5, ERAP1, TLR10, PHF3, MBNL2, TOP2A, STAG1, MAEA, ZRSR2, HIF1A, EIF1, CSF2RB, RDH11, VAMP1, TSPAN3, B4GALT5, PDIA4, ZNHIT1, NSMCE1, BTAF1, GAPT, CD1C, TMT1A, SNTA1, STMP1, HCFC1R1, RRM2, UHRF1, CEP135, N4BP2, MANEA, ABCB7, MAP4K5, WDR74, SGK1, MAP4K2, VHL, HLA-DPB1, DMWD, RNF4, NR4A2, PPDPF, DGKD, IDE, HMGXB4, CSK, KIF5B, TTC9C, PRPF38B, RAC1, CLSPN, IL32, NEK6, AGPAT3, STMN1, SNX22, CAMK2D, BTG2, YPEL5, SH2D2A, HSPA8, MAPK6, AIMP1, VPS36, CCDC126, SLC35B1, E2F2, FERMT3, TIMELESS, CDKN2A, SEMA7A, GZMB, TAOK1, PGAM1, DEF8, HTR3A, SMC4, MCM5, CKS2, NCOA2, NTPCR, CHI3L2, TBC1D10B, RECQL, GRINA, RAC2, RIMOC1, RNF141, IL7R, PARVG, ALG13, CEP120, FCER2, ARPC4, BAZ1B, DUS1L, SMIM14, GALNT1, CMTM7, TBC1D1, COMMD7, NCOR1, RSU1, MRPL57, FMNL1, TMEM219, RGL2, NOP58, DHFR, GNAI2, UBALD2, CHD1, LMO2, ADAT1, NDUFAF6, DUSP10, RABEP1, RFWD3, ZC3HAV1, VPS28, DHTKD1, RASGEF1B, RUNX1, USF2, EVC2, PDPK1, SATB1, HNRNPA1L3, GPN1, MORF4L2, YIPF5, PNPLA8, SAMD9, EEF1D, JUN, HSPA14, CRIPT, SF3B6, EML6, CDC5L, TBC1D22A, QRSL1, FAU, SOX5, QSER1, NOP56, MAP3K20, TMSB4X, ORMDL3, AHNAK, FYB1, SGTA, TACC3, TMEM9B, THRAP3, ATP11C, VPS25, HLA-DRA, ATR, ZNF292, SH3RF1, AIM2, BAZ2A, PCLAF, SART3, HNRNPH3, C6orf120, BRWD1, MTMR2, CD79B, SETD2, DEK, PPIH, HMGN3, KIAA0586, YLPM1, KATNBL1, HLA-DMA, FCRL1, METAP2, ECHS1, TNFRSF13C, ROCK2, SPCS3, RFK, PTTG1, PRDM1, DAZAP1, TGOLN2, GNLY, STK26, TMX1, HACD4, NBR1, PPP1CB, TOB1, RNGTT, GLCCI1, C1GALT1, SAFB, ST6GAL1, SIN3A, HMBOX1, GM2A, TRIM41, NFKBIA, PLEK, NBEAL1, FAM111B, MDH2, VTA1, CHMP2B, CETN3, SH3BGRL3, TK1, ACSL5, CALM1, GPR107, WSB1, C11orf68, NPAT, CLTB, MAD2L1BP, CD22, ATP6V0A2, TMED8, NFX1, DGKA, SPI1, TMEM50A, RHOB, DDX6, IP6K2, ZNF275, CCAR1, DUSP22, CHRAC1, PARP10, PRP4K, RNF213, CSNK1D, MFSD1, ASF1B, TNKS2, ETS1, PRPSAP2, UHRF2, HELLS, ELOVL5, BRD7, HSP90AA1, MAVS, WAC, CENPK, CABIN1, SIAH2, HLA-E, TAF1, FOXP1, TRIM38, PLEKHG1, HIPK2, TMED9, RPRD1B, FLOT2, VNN2, SET, SCAF11, LY9, PARM1, BMI1, ECPAS, TRIM52, RBM12, FCGR2B, NDE1, HSPA1B, LYSMD2, GFUS, DCAF11, S100A4, DHX15, GMDS, SESN1, FLI1, PRPF40A, SNRPE, MTR, COPS7A, DDX21, CCNC, MYO5A, POLR2D, PMAIP1, RGS10, RASSF3, STX5, RIPOR2, HLA-DRB5, SP100, DDI2, GID8, SKIC3, HSBP1, PWWP2A, VEGFB, CAPN1, DCTN2, MMS19, PIGS, GSDMD, CREB1, AP1B1, MRPL14, DYNC1LI1, NXPE3, INO80C, S100A10, AP3S1, TMPO, ELP2, PARP14, LYRM1, NDUFAB1, NMT1, PCNA, CHD3, ERAP2, SLC35E1, NELFA, CD3E, TRIO, SETDB2, UBLCP1, CLPX, CCT3, ADAM19, NDUFB11, HLA-DQB1, HIVEP3, MMADHC, CD7, PTPN6, HLA-C, NOAZFP, FAM241A, SEC63, SLC3A2, ZBTB37, SNX17, SARAF, AP1M1, KLHDC3, DYNLL1, CPM, CSNK2A1, TDP2, SF3B4, TMEM134, MT1E, TOLLIP, CD8A, FCHO1, SSBP1, ENY2, DNAJB1, TMEM165, SPN, TRIOBP, HLA-DOA, EPC2, STRBP, CD74, NIBAN1, ARFIP2, NDUFS4, MIB1, ZNF621, DLG1, ALOX5AP, ASAH1, VIM, RNASEH2C, CMTM6, SCAF1, SIPA1, ABCE1, ERO1A, PTK2, CCL4, TERF2IP, PTK2B, NAMPT, C5orf24, KLHL18, FARP2, ZFP91, TRAM1, SSBP2, RAB11B, FARSB, USP1, SYNE1, MX1, SLC41A1, PLIN2, CDCA3, HTATSF1, EIF4A2, HSPB1, ZNFX1, FYRD1, MAP3K1, DUT, SEC14L1, SECISBP2L, HOPX, VPREB3, TLR6, CLIP2, RASSF2, ZNF22, ISG20, RAB27A, UBL5, SYNJ2, TMC8, CD53, N4BP2L2, PANK3, HLA-B, POLR1E, ARAP2, EPC1, PPP2R2A, YWHAE, CASP8AP2, DUSP1, NNT, PSMA7, WASF2, CD4, LAPTM5, MRPS31, RBL1, BBX, PSMD3, ITPRIPL2, SLC30A7, EIF3A, CDCA7, SOS1, RGS1, RHOG, GATAD1, STK4, TSPAN13, GPALPP1, MAP3K2, STX12, CACTIN, MMS22L, SMARCD2, KDM4B, CDK2AP2, PPP1R7, LANCL1, HVCN1, BUB1, TTC24, MAP2K2, FBXL3, GRK6, POLH, ID3, TMEM97, PCM1, MAF, CDT1, TRAPPC4, MAPRE2, MSI2, CACUL1, CIC, MTMR14, ZNF217, CBLB, SRSF11, TNRC6A, DENND2D, TNF, TFCP2, COMT, BRCA1, TMEM156, MTA3, RAB5A, ID2, ATAD2, RPN1, CD55, INTS6, C1orf162, FEN1, MACF1, ASAP1, GSPT1, PRDX6, GAPDH, SYNGR2, RYBP, KIF2A, RNF40, ANP32B, LRRC47, SLBP, CYP20A1, DENND5B, TUBB, CD96, MIEN1, SAMD1, ATP6AP1, RGS2, RPA2, TOB2, CTSC, GMFB, SNRPG, CIITA, ZNF267, TMEM14B, UBE2Z, ORC6, ATAD5, CCDC186, KIF2C, CXCL13, BMS1, HMG20B, CHEK1, DBI, GPX1, SELL, MYD88, ARPC1A, SMDT1, DBNDD1, VAV1, TAP2, MTPN, CLDND1, CYTH4, DENND4B, APOBEC3C, CYC1, NUCKS1, KAT7, RNF103, ABCC1, RAPGEF6, ACTR1A, COPS9, PIK3C2B, LYL1, NAP1L1, DSTN, RBM39, CPNE3, PTPN2, ORAI1, CD69, ZNF532, MED23, CSGALNACT2, SEM1, ERP29, MLF2, CD40, CCL4L2, SYNGAP1, SYTL2, THOC3, ATP2A3, ZMAT2, KDM3A, CD24, SRSF7, SLC38A2, KCNN3, SNX3, UFM1, SMC3, OSBPL3, CCNL1, MCM3, SPOCK2, CDC42SE2, NCF1, PPP4R1, CAST, IL16, BCL10, TPI1, HMMR, ATP5PF, MRPL33, USP11, EVI2B, KPNB1, STX7, HSD17B4, HLA-DQA2, CCDC117, DCTPP1, HSPA6, RUFY3, DESI2, BTG1, REST, PRDX5, R3HDM4, CYBA, ZMYM5, SRSF4, RBM23, LIMA1, NUCB1, TBC1D10C, CCDC14, RNPC3, UBR5, CUX1, G2E3, CCDC59, SRP9, YIPF3, MIA3, RNF144B, ITGB2, BAX, DAAM1, WDR43, CPT1A, MZT2A, ARMCX3, BTNL9, CD82, SRGN, ZNF827, MRPL10, CDCA2, NPEPPS, SLC35F2, SGMS1, YBEY, PSMB8, TARBP1, MCUR1, RAB7A, EML2, LRRK1, KLHL5, NAPA, SPRED2, CCDC138, CENPU, NELFB, LSP1, KNTC1, BTN2A2, ZNF107, BIN2, DPYSL2, TNFRSF1B, TOP1, HSD17B11, STAG3, PSMB6, MED1, CXorf38, GTF2H1, HNRNPF, USP22, SMIM15, LRPPRC, ZNF117, AKAP17A, FAM120A, ARID2, OMA1, ADD3, RASL11A, SNRPN, CORO1B, LPXN, SASH3, RER1, MYO9A, CNOT2, MOCS2, CST7, TNFAIP3, HLA-DOB, LPIN1, WDFY1, POLD3, ANXA5, FOS, PELI1, TAF4B, IFT57, TSLIG3B, SETX, CCDC124, SCAMP3, SHCBP1, LPP, IFITM2, ARMC8, SMYD3, PRMT1, COPB1, KLF2, GGCT, SWAP70, BATF, ZBTB7A, ZNF207, SLAMF1, XBP1, CNOT1, BUB3, GBP1, TCF19, DHX36, CNPPD1, AKNA, RGS19, COMMD6, MALT1, MCM6, STIM1, HLA-DRB1, CSNK1G1, HSPH1, MICU1, UQCRC1, CD3D, SLC38A9, DBNL, STRN, MAGOH, ITPR1, PIK3C2A, ERP44, NUMB, ZNF506, SMC2, ZNF43, CTBP1, MYO1C, JAK3, FGD6

Column: mmc10.xlsx-Sheet1-Table_S9_Differentially_expressed_genes_for_CD55_B_cells_and_CD55-_B_cells
Genes (223): LCP1, NFKBIA, DDX3X, RFTN1, RBM38, LDLRAD4, KDM6B, GPR183, G3BP2, NR4A2, PER1, PIM2, MCL1, MYBL1, SERF2, GNA13, HSPH1, SELENOK, AMD1, SUGCT, SAMSN1, MBD4, RPS26, PIKFYVE, PNRC1, FKBP1A, LITAF, SERPINA9, B4GALT1, ELF1, SOCS3, ARL4A, DTX1, CREM, AREG, THEMIS2, EIF5, SERPINB9, RANBP2, ZNF331, STMN1, HSPA1B, CCDC88A, NAMPT, ZNF608, ZFAND5, CLK1, CD44, SAT1, IRF1, SARAF, GNLY, MAP3K8, UTRN, SC5D, ACTB, HDAC1, USP36, H4C3, CEMIP2, RFC1, PELI1, NEIL1, LBR, SBDS, BACH1, LAPTM4A, INSIG1, SMIM14, VPREB3, ARPC4, DCAF12, SKIL, MARCKS, CYCS, PDE4B, CPNE3, LPP, NFE2L2, CDKN1B, EGR3, BACH2, PKM, DNMT1, SLC30A1, YBX3, TSPYL2, JMY, ATP1B3, JUNB, DUSP2, ARL5B, CD180, CCR7, SLC2A3, DEF8, BTG1, DNAJA1, CD83, ZBTB10, RGS13, MYO1E, SYVN1, PFN1, DDX21, NR4A3, LMNA, RILPL2, ELK3, HMGN1, ETF1, SYNE2, BTG2, EGR1, CDCA7, REL, SLC38A2, ARPC2, BCAS2, RARA, TGIF1, GCSAM, JOSD1, ZBTB1, TSC22D3, FOSB, YPEL5, LIMD2, SDCBP, CD79B, VPS37B, BASP1, TERF2, MT2A, CMTM6, MYADM, KMT2E, ANP32B, NFKBID, CYTIP, IRAG2, BCL3, SKI, RAB11FIP1, PLEKHA2, SERINC1, ZFP36, BIRC3, HMCES, PRNP, CDKN1A, ATP5MG, IVNS1ABP, HECA, ACTG1, EZR, SRGN, UBE2J1, MACROH2A1, PTPN18, TUBB, GSTP1, CD38, PTTG1, DAAM1, LY9, PTPN1, IRF2BP2, PPP1R15B, CHD1, BCL2, SMC4, HLA-B, MGAT5, DUSP4, MARCKSL1, TCL1A, PRDX6, TAMALIN, HERPUD1, TAGLN2, ELL2, DDX3Y, CSK, BCL7A, HMGA1, TENT5C, ACTR3, PAG1, BPNT1, POU2AF1, CFL1, CYLD, HMGB2, NUCKS1, MTMR6, TFRC, RASGEF1B, TGIF2, TNFAIP3, KLHL6, MYC, CD22, PRDM2, PRDM4, AICDA, ZBTB21, CD69, SEC14L1, SESN3, PARP1, LMO2, AHNAK, TOB2, NFKB2, TIPARP, SNX9, JUND, ADGRE5, RGCC, H2AZ2, IRF4, P2RY10
